Source: Rummagene, which extracts columns of genes from supplementary tables. Genes are given as human symbols even where the study used another organism, and not in the table's order.

Genes (38): APAF1 ARID3A BACE1 BMP2 BNIP3 C7 CALML4 CELF1 EBF1 EZH1 FOXN3 GAB1 HDAC9 HMGB1 HOXC6 HSPB8 JDP2 MACC1 MIMS1 MT-ND5 MYCBP PEG10 PTPN3 PTPRU QKI RAB10 RND3 ROCK2 RSPO1 SCAI SLC2A1 SMAD4 SOD2 SOX2 SOX6 ZDHHC14 ZEB1 ZNF70
Column: 12964_2024_Article_1934.nxml-Table_2-Effects

Paper: PMC11600836
